Gene lists read by software from the paper's tables and supplementary files (Rummagene). Names were converted to human gene symbols, whatever the organism studied; row order is not kept.

Genes (9): P2RY1, P2RY2, P2RY12, PTGS2, P2RX7, P2RX1, P2RY4, P2RX4, P2RY6
Column: fphar-11-617211.nxml--Gene
Caption: P2X4 receptors in MCF-7 cells while P2X7 receptors were predominant in the IMR-32 cells (**Table 2**)  Relative expression of P2 receptors in the three cell-linesP2X1P2X4P2X7P2Y1P2Y2P2Y4P2Y6P2Y12

Genes (8): P2RY12, P2RY4, P2RX1, P2RY2, P2RX4, P2RY1, P2RX7, P2RY6
Column: fphar-11-617211.nxml--Unnamed_0
Caption: P2X4 receptors in MCF-7 cells while P2X7 receptors were predominant in the IMR-32 cells (**Table 2**)  Relative expression of P2 receptors in the three cell-linesP2X1P2X4P2X7P2Y1P2Y2P2Y4P2Y6P2Y12

Paper: PMC7873692
